Gene lists read by software from the paper's tables and supplementary files (Rummagene). Names were converted to human gene symbols, whatever the organism studied; row order is not kept.

Genes (10): AURKC CAMK2A CCL2 CDK2 CDKN1A CSNK2A1 DAPK2 DCLK1 GRK3 STKLD1
Column: main.nxml--Column_ID
Caption: < .05, P < .15, and P < .20, respectively, as statistical cutoffs (Supplementary **Table 1**)  Overlapping In Vitro and In Vivo Substrate ListPRKACAPRKACBRPS6KA4SRPK2SYKTBK1TRIM27TTBK2WIF1XRCC6BP1ZAP70rrnL2a

Genes (10): ILK LYN MAP2K4 MAP3K7 MAPK11 MAPK13 MAPKAPK5 NRP2 PDGFRL STRADA
Column: main.nxml--Unnamed_1

Genes (11): ATP23 PRKACA PRKACB RPS6KA4 SRPK2 SYK TBK1 TRIM27 TTBK2 WIF1 ZAP70
Column: main.nxml--Unnamed_2

Genes (111): ADCK5 AKT3 ATP23 AURKC BMPR1A BMX BRD2 BRD3 CAMK2A CAMK2D CAMKV CCL2 CCND1 CDK16 CDK18 CDK2 CDK3 CDK4 CDKN1A CLK2 CLK3 CSNK1A1 CSNK1D CSNK1G2 CSNK2A1 DAPK2 DCLK1 DMPK DYRK1B DYRK2 EIF2AK1 EPHA2 ETNK1 EXOSC10 FES GOLGA5 GRK3 GRK6 GSK3B GTF2F1 HASPIN IGSF10 ILK JAK2 KIT LYN MAP2K4 MAP3K3 MAP3K7 MAP4K5 MAPK10 MAPK11 MAPK13 MAPK7 MAPK8 MAPKAPK2 MAPKAPK5 MARK2 MAST2 MKNK2 NEK4 NLK NRP1 NRP2 PAK1 PAK2 PAK4 PDGFRL PDPK1 PHKG2 PIK3C3 PIK3R4 PKN3 PLK2 PNCK PRKACA PRKACB PRKAG3 PRKCA PRKCQ PXK RIPK3 RPS6KA1 RPS6KA4 RPS6KA5 RPS6KA6 SGK3 SRPK2 SRPK3 STK16 STK24 STK3 STK32B STK36 STKLD1 STRADA SYK TAF1 TBK1 TP53RK TRIM27 TSSK6 TTBK2 TTK TTN ULK4 WHR1 WIF1 WNK1 YES1 ZAP70
Column: mmc1.docx-0-Column_ID
Caption: Supplementary Tables

Genes (80): ACVR1B ACVR1C AKAP13 AKT2 ATP23 AURKC BMPR2 CAMK2A CAMKK1 CCL2 CDK15 CDK2 CDK5 CDKL5 CDKN1A CHEK1 CHEK2 CSK CSNK2A1 CSNK2B DAPK2 DCLK1 DCLK2 DDR2 DUSP21 EIF2AK2 ETNK2 FASTKD4 FGFR2 FRK GAK GRK3 GSK3A ILK LYN MAK MAP2K3 MAP2K4 MAP2K6 MAP3K7 MAPK1 MAPK11 MAPK13 MAPKAPK5 MAST2 NEK3 NRP2 PDGFRL PDK4 PIM2 PIM3 PPP4C PRKACA PRKACB PRKCZ PRKD2 PTK2B RELA RIOK3 RPS6KA4 RPS6KB1 SCYL2 SCYL3 SKAP1 SRC SRPK1 SRPK2 STK33 STKLD1 STRADA SYK TBK1 TNNI3K TRIM27 TTBK2 TWF2 UHMK1 WEE1 WIF1 ZAP70
Column: mmc1.docx-1-Column_ID
Caption: Supplementary Tables

Paper: PMC4833893
